Paper: PMC6755150
Gene lists read by software from the paper's tables and supplementary files (Rummagene). Names were converted to human gene symbols, whatever the organism studied; row order is not kept.

Column: mmr-20-04-3679.nxml--Gene
Caption: model identified a 12 gene combination (Fig. 3B). The 12 genes are listed in **Table II**  Optimal genes list based on Cox proportional hazards model of L1-penalized regularization regression algorithmANKS1BCAMK1CES1CTLA4CXCL2DNAJC12EFNA5FEZ1HOPXHPCAL4IL17RBMUC16
Genes (12): ANKS1B, CAMK1, CES1, CTLA4, CXCL2, DNAJC12, EFNA5, FEZ1, HOPX, HPCAL4, IL17RB, MUC16
